Gene lists read by software from the paper's tables and supplementary files (Rummagene). Names were converted to human gene symbols, whatever the organism studied; row order is not kept.

Genes (1317): ABCA1, ABCB9, ABCC5, ABCD4, ABHD4, ABHD6, ABI2, ABLIM2, ACAD11, ACAD8, ACAT1, ACO1, ACOT1, ACOT2, ACOX1, ACOX2, ACP3, ACP5, ACSF3, ACTN1, ACTR3B, ACVR1, ACVR2B, ACY3, ACYP1, ADAMTS9, ADAP1, ADCK1, ADD3, ADGRL1, ADGRL2, ADRB2, AFAP1, AFAP1L1, AFMID, AGAP1, AGER, AHDC1, AHI1, AHNAK, AJUBA, AK3, AKAP6, AKAP7, AKR1B10, ALDH1L1, ALDOC, ALG2, ALKBH3, ALKBH5, ALPK1, ALPK3, AMPD1, AMT, ANGEL1, ANKMY1, ANKRD13A, ANKRD46, ANKRD6, ANXA2, ANXA9, AOC2, AP1AR, AP1G2, AP1S2, AP3B1, AP4M1, APH1B, APOBR, APP, APRT, ARF6, ARHGAP17, ARHGAP23, ARHGAP33, ARHGDIB, ARHGEF10, ARHGEF10L, ARHGEF12, ARHGEF17, ARHGEF39, ARHGEF40, ARL10, ARL11, ARL14EP, ARL6, ARMC3, ARMCX6, ARRB2, ARRDC4, ART1, ARX, ASB2, ASB5, ASPNAT, ASRGL1, ATF4, ATF6, ATG4C, ATOSB, ATP1B2, ATP2B4, ATP6AP1, ATP6V0A1, ATP6V1C1, ATP8A2, ATPAF1, ATRAID, ATRNL1, ATXN10, ATXN7L2, AUH, AWAT2, AXDND1, B3GLCT, B3GNT3, B3GNT9, B4GALT1, B4GAT1, BAG3, BAIAP3, BAMBI, BATF, BBC3, BBIP1, BBS2, BBS5, BBS9, BCAR3, BCKDK, BCL3, BCL9L, BICD1, BIRC3, BLOC1S3, BLOC1S5, BLTP3A, BLVRA, BMP7, BMPR2, BNIP3, BORCS8, BPHL, BPIFC, BRD7, BRMS1L, BSPRY, BTBD16, BTBD8, BUD31, C1QTNF12, C2CD2, C2CD2L, C2CD3, CACNA2D4, CADM1, CALR3, CAMK1D, CAMK1G, CAMK2B, CAMK2D, CAMK2N2, CAMSAP3, CAND2, CAPN3, CAPRIN2, CARD9, CARMIL1, CARMIL2, CARS1, CARS2, CASP4, CASP9, CASS4, CASTOR1, CASTOR2, CASZ1, CAT, CBARP, CBLB, CCDC125, CCDC126, CCDC141, CCDC157, CCDC17, CCDC59, CCDC66, CCDC69, CCL5, CCNH, CCRL2, CD160, CD226, CD244, CD69, CD72, CD74, CD79B, CD9, CD99L2, CDKN1C, CDKN2A, CDR2, CELF5, CELSR2, CEMIP2, CENPL, CEP131, CEP170B, CEP68, CEP95, CERCAM, CFAP74, CFAP77, CGAS, CHD1L, CHD3, CHD4, CHEK2, CHN2, CHRAC1, CHRNA9, CHRNB1, CHRNB2, CHST14, CHST3, CLDN12, CLDN2, CLDND1, CLIC4, CLPB, CMKLR1, CMTM4, CNGA1, CNKSR3, CNN2, CNNM2, CNPY4, CNST, CNTNAP1, COA7, COG7, COL27A1, COPB2, COPE, COQ10A, COQ3, COQ8A, CORO2B, COX20, CPA3, CPD, CPEB2, CPM, CPNE1, CPNE5, CPOX, CRADD, CRCP, CREB3L2, CRIP2, CRYZ, CSAD, CSGALNACT1, CSNK1E, CTBP2, CTF1, CTNNA1, CTNS, CTTN, CTU1, CTXN1, CUL7, CUTC, CXCL10, CXCL9, CXCR5, CYB561A3, CYB5A, CYB5D1, CYP11B2, CYRIA, DAAM1, DACT3, DAG1, DAGLB, DARS2, DCAF5, DCLRE1A, DCLRE1C, DDT, DDX17, DEGS1, DENND1C, DEPDC5, DGUOK, DHRS7, DHX34, DIABLO, DIP2A, DLEU7, DLG2, DMPK, DMWD, DNAJA4, DNAJC12, DNAJC16, DNASE1L1, DNASE1L2, DNPEP, DOCK5, DOCK6, DOK2, DPP4, DPYSL2, DRC10, DRC3, DRC9, DSCAM, DUS3L, DUSP1, DUSP18, DUSP22, DUSP6, DUSP9, DYNC1H1, DYRK3, E4F1, ECI2, EDARADD, EDEM1, EEF1G, EFEMP2, EFNB1, EHHADH, EIF1, EIF4E3, EIF5A2, ELAVL1, ELFN2, ELL2, ELMOD3, ELP2, EME2, EMG1, EML2, EML6, ENDOD1, ENDOU, ENO2, ENPP5, EPB41, EPHX3, EPM2A, EPS8, ERP44, ESD, ESF1, ESPNL, ESR2, ETFDH, ETS2, ETV3, ETV4, ETV5, F13A1, F2, F2RL2, F2RL3, FAAH, FADS3, FAM110B, FAM120AOS, FAM13A, FAM161A, FAM163B, FAM168A, FAM234A, FAM53A, FANCC, FASTKD1, FBLL1, FBLN2, FBP1, FBXL18, FBXL19, FBXO10, FBXO32, FBXO42, FBXO6, FCER1G, FCHSD1, FER, FFAR2, FGD6, FGFBP3, FGFR1, FGGY, FHIP1B, FILIP1L, FLOT2, FNDC10, FOXJ2, FPGT, FRAT1, FRAT2, FRY, FSCN1, FTH1, FUBP1, FUBP3, FUNDC2, FUT4, FUT7, FYB1, FZD7, G6PC3, GAB1, GABARAPL1, GADD45B, GADL1, GALC, GALM, GALNT3, GATA3, GBP5, GCA, GCDH, GCLM, GCNT1, GCSH, GEM, GFPT2, GGA3, GGCT, GGH, GIMAP7, GLCCI1, GLDC, GLG1, GLIPR1, GLRX, GMFG, GMPR, GNAL, GNB5, GNGT2, GNL2, GNPAT, GOLM1, GOLPH3L, GOSR2, GPD1L, GPHN, GPR108, GPR137, GPR146, GPR155, GPR162, GPR179, GPR34, GPR45, GPR68, GRIFIN, GRK3, GRK5, GRM4, GRTP1, GSTA4, GSTZ1, GTF2IRD1, GZMA, GZMB, H1-0, H1-2, H2AC25, H2BC21, H6PD, HABP4, HACD2, HCLS1, HDAC11, HDAC5, HDAC6, HDAC7, HDAC9, HDDC3, HDHD2, HDHD5, HEG1, HERPUD2, HEXIM1, HIC2, HIPK3, HMGCS2, HMGN3, HNRNPC, HPDL, HPGDS, HS6ST1, HSPA2, HSPB6, IARS1, ICAM1, ICOSLG, IDS, IER5, IER5L, IFFO2, IFITM1, IFNG, IFT122, IFT52, IGF2BP2, IGF2BP3, IGSF9, IL17RD, IL17RE, IL18BP, IL18R1, IL1RAP, IL20RB, IL36R, IL6R, INAFM1, INF2, INPP4B, INPPL1, IQGAP1, IQGAP3, IRAK3, IRF1, ISLR, ISY1, ITGA3, ITGA5, ITGA9, ITGAE, ITGAM, ITGB3, ITPRID2, ITSN1, IVD, JADE2, JAG2, JAKMIP1, JMJD4, JRK, JUP, KALRN, KAT8, KBTBD7, KCNC3, KCNH3, KCNIP2, KCNIP3, KCNK12, KCNK6, KCTD15, KCTD20, KCTD21, KDM1B, KDM5D, KHDRBS1, KHDRBS3, KIF13A, KIF13B, KIF1B, KIF3A, KIF3C, KIF5C, KIF7, KIFAP3, KLC1, KLC3, KLF8, KLF9, KLHL2, KLHL26, KLHL35, KMT5C, KRT222, KRTCAP3, KSR1, LACTB, LAD1, LAG3, LAMP2, LAMTOR2, LAMTOR5, LARGE1, LARGE2, LARP1B, LBHD1, LDAH, LEFTY1, LETM1, LGALS4, LIF, LITAF, LMAN1, LMO2, LRIG1, LRRC4B, LRRC56, LRRK2, LRRN3, LRSAM1, LRTM2, LSM14B, LSR, LTA, LTBR, LUZP1, LY6G5B, LY6K, LYPD6B, LZTS3, M6PR, MACROD2, MAGEE1, MALSU1, MAN2B2, MAP1A, MAP3K10, MAP3K12, MAP3K19, MAP3K4, MAP7, MAPK11, MAPK9, MAPKAPK2, MAPKAPK5, MARVELD2, MAST4, MBOAT2, MBOAT7, MBP, MCOLN3, MDGA1, MED20, MEPCE, METAP1D, METTL8, MEX3A, MEX3B, MFSD1, MFSD11, MGST1, MGST2, MITF, MKS1, MLLT6, MLX, MMACHC, MMP11, MMP15, MMP9, MORC1, MORF4L2, MPG, MPND, MPRIP, MPV17, MPZL3, MRAS, MRPL13, MRPS21, MRPS25, MSMO1, MSRB2, MTAP, MTERF2, MTFP1, MTHFSD, MTMR10, MTMR14, MTRR, MTSS2, MUC13, MVK, MXD1, MXRA7, MXRA8, MYEF2, MYL10, MYL11, MYO15B, MYO1H, MYPOP, MZF1, NABP2, NAGPA, NANOS1, NAPB, NAPEPLD, NARS1, NAT14, NATD1, NCALD, NCF4, NCOA2, NEK3, NEK8, NEURL2, NFAM1, NFKBIA, NFYA, NGFR, NICN1, NIPSNAP2, NKIRAS1, NLRP10, NMRK1, NOL4L, NOXO1, NPHP3, NPNT, NR2F6, NR4A2, NRDE2, NRM, NSMAF, NT5C2, NT5DC3, NTPCR, NTRK3, NUDCD3, NUDT13, NYAP1, OCIAD2, OCRL, ODF2, OGDHL, OGFRL1, OLIG3, OPHN1, OPN3, OPTN, ORMDL2, OSBPL9, OSCP1, OSM, OTULINL, P2RX1, P3H1, PABPC1, PABPC4, PACC1, PACSIN2, PACSIN3, PADI3, PADI4, PALM2AKAP2, PALMD, PAOX, PAPSS1, PAQR5, PARD6B, PARM1, PARP10, PARVG, PBX3, PBX4, PCDHGB6, PCK2, PCMTD1, PCYOX1L, PCYT2, PDCD6, PDE11A, PDE4B, PDE4DIP, PDE6D, PDGFA, PDGFRB, PDK1, PDRG1, PDZD2, PEX26, PFKP, PFN2, PGAM2, PGGHG, PGLYRP2, PGM1, PGRMC2, PHC1, PHETA2, PHF13, PHF7, PHLDA3, PHTF1, PHYKPL, PI4KA, PIAS3, PIGL, PIGW, PIK3C2B, PIK3C3, PIK3CB, PIM2, PIMREG, PITRM1, PJA1, PKNOX1, PKP3, PLA2G2D, PLCB2, PLD2, PLD4, PLEKHA8, PLEKHH3, PLEKHN1, PLGRKT, PLIN2, PLK2, PLOD1, PLOD2, PLPP2, PLPP5, PLSCR2, PLSCR4, PLTP, PLXDC1, PLXNA3, PLXNB1, PLXND1, PMEL, PMPCA, PNCK, PNMA8B, PNPLA6, PNRC1, POC1B, PODNL1, PODXL, POGLUT1, POGLUT3, POLG2, POLM, POLN, POLR2A, POLR2M, POLR3H, POMT2, PON3, POP1, POU2AF1, PPIP5K1, PPM1E, PPM1L, PPP1R10, PPP1R13L, PPP1R3B, PPP1R3F, PPP2R1B, PPP2R3A, PPP2R5B, PPP3CA, PPP6R2, PRAF2, PRCP, PREB, PRELID2, PREPL, PRKD2, PRKRA, PRMT2, PROS1, PRPSAP1, PRR5L, PRRG2, PRRG4, PRUNE1, PRX, PSMB8, PSMD5, PTER, PTGER2, PTGES3L, PTGR1, PTGR3, PTP4A3, PTPN14, PTPN21, PTPN3, PTPRN, PUF60, PVR, PXK, PXMP2, PYCARD, PYGL, PYGM, PYURF, RAB24, RAB27B, RAB32, RAB38, RABAC1, RAC1, RAD9A, RAG1, RAP1GAP2, RAP2A, RAPSN, RASGEF1B, RASGRF2, RASGRP2, RASSF3, RASSF4, RAVER2, RBM12, RBM4, RBM45, RBM5, RBPMS2, RCAN3, RDH12, REEP1, RELB, RFFL, RGMB, RGS10, RGS9BP, RHBDD3, RHEBL1, RHOBTB1, RHOBTB2, RHOJ, RHOV, RILPL1, RIMS3, RND1, RND2, RNF122, RNF144B, RNF182, RNF19A, RNF19B, RNF216, RNF24, RNF39, RNF43, RNPC3, ROBO1, ROM1, RORA, RPAIN, RPE, RPH3AL, RPL10A, RPL13A, RPL17, RPL21, RPL23, RPL24, RPL29, RPL31, RPL36A, RPL37A, RPL3L, RPL5, RPL7A, RPL7L1, RPL8, RPS10, RPS13, RPS15A, RPS16, RPS18, RPS19, RPS24, RPS6, RPS6KC1, RPS6KL1, RRAD, RRAGB, RRAGD, RSRC1, RSU1, RTKN, RTL5, RTN4, RTN4RL1, RUNX3, RWDD2A, S100A1, S100A11, S100A4, SAG, SAMD1, SAMHD1, SAR1A, SARDH, SARM1, SBSPON, SC5D, SCAMP1, SCCPDH, SCEL, SCN2B, SCN4B, SCN5A, SCPEP1, SDC4, SDHAF2, SEC23A, SEC23IP, SEC61B, SELENON, SELENOP, SERINC3, SERPINE2, SERPINI1, SETD4, SFMBT2, SFXN5, SGPL1, SGSM2, SH3TC1, SH3YL1, SHB, SHE, SHISA2, SHPK, SIDT1, SIN3B, SIPA1L3, SIRAL2, SIRT3, SIRT5, SIT1, SLAMF1, SLAMF7, SLC12A2, SLC15A1, SLC19A2, SLC25A13, SLC25A19, SLC25A25, SLC27A4, SLC2A1, SLC2A3, SLC30A1, SLC35B1, SLC35E3, SLC35E4, SLC35F5, SLC37A2, SLC37A3, SLC38A12, SLC38A6, SLC39A13, SLC41A3, SLC48A1, SLC4A5, SLC6A6, SLC7A11, SLC7A6OS, SLC9A6, SLC9D1, SLCO3A1, SMAD1, SMAD3, SMAD6, SMIM24, SMYD2, SMYD4, SNAPC3, SNN, SNRNP27, SNX18, SNX31, SOAT2, SORT1, SOX12, SOX4, SPATA33, SPATS2L, SPO11, SPOCK2, SPP1, SPRY2, SPRY4, SRGAP3, SRSF6, SS18L1, SSBP4, ST3GAL6, ST6GAL1, ST7, STAMBPL1, STARD10, STARD4, STC1, STK16, STK36, STK38L, STK39, STOM, STRADA, STRADB, STT3A, STX11, STXBP1, STXBP6, SUFU, SULT2B1, SUOX, SVIL, SYDE1, SYNE2, SYNE3, SYNGAP1, SYT11, SYT14, TADA1, TADA3, TAGAP, TANC1, TANC2, TANGO2, TAP1, TARS1, TARS2, TBC1D12, TBC1D31, TBC1D5, TBCCD1, TBL1X, TBX21, TCEA2, TCF20, TCP11L1, TCTN3, TDRKH, TENM1, TENM4, TENT5C, TERF2IP, TESC, TESK1, TEX2, TFE3, TFEB, TFR2, TGFB3, TGFBR3, TGFBRAP1, THBS3, THNSL2, THRAP3, TIFAB, TIGD5, TIMM29, TIPARP, TJP3, TKFC, TLE5, TLR7, TM6SF1, TM7SF2, TMC5, TMED4, TMEM120B, TMEM138, TMEM154, TMEM158, TMEM185A, TMEM204, TMEM237, TMEM248, TMEM39A, TMEM40, TMEM43, TMEM62, TMEM63B, TMEM67, TMEM79, TMEM86B, TMEM94, TMLHE, TMTC2, TMX2, TNFAIP1, TNFRSF12A, TNFSF4, TNR, TNS3, TOB1, TOMM34, TOP3A, TPD52, TPGS1, TPM4, TPMT, TPST1, TPT1, TRABD, TRAF3IP3, TRAM2, TRAPPC12, TRIM3, TRIM36, TRIM41, TRIM6, TRIM62, TRIO, TRPM4, TSC22D2, TSEN15, TSEN34, TSHZ1, TSHZ3, TSKU, TSNAX, TSPOAP1, TST, TTC12, TTC28, TTLL12, TTLL9, TTPAL, TUBA4A, TUBB3, TUBB4B, TUFT1, TUSC3, TXN, TXN2, TXNDC12, TXNIP, TXNRD1, TYW2, UBA7, UBASH3A, UBE2D1, UBE2E2, UBE2I, UBQLN3, UBQLNL, UBTD1, UCHL1, UIMC1, UNC13A, UNC5CL, UPB1, UPF3A, USP11, USP12, USP18, USP22, USP27X, USP35, USP42, USP49, USP54, UTP14C, VAMP8, VANGL2, VAT1, VDR, VEGFC, VMAC, VPS37B, VWCE, WASHC5, WBP2, WDFY2, WDR1, WDR11, WDR25, WDR33, WDR48, WDR59, WDR62, WDR7, WDR91, WFS1, WNK1, WNT10B, WNT5B, WSCD1, WWC2, XRCC6, YEATS2, YEATS4, YPEL2, YPEL3, YWHAZ, ZBTB12, ZBTB3, ZBTB39, ZBTB5, ZC3H10, ZC4H2, ZCCHC12, ZCCHC18, ZCWPW1, ZFP2, ZFP28, ZFP36L1, ZFP41, ZFTRAF1, ZFYVE1, ZFYVE21, ZFYVE28, ZKSCAN5, ZMAT3, ZMYM3, ZNF296, ZNF318, ZNF418, ZWINT, ZXDC
Column: elife-56934-supp3.xlsx-3_hours_KO_vs_HET_filtered-gene
Caption: in this developmental transition, we used RNA sequencing (RNAseq) to analyze the transcriptome of DN**3**  Significant differential gene expression in control and WNK1-deficient DN3 thymocytes following injection of anti-CD3ε.Analysis of RNAseq experiment described in Figure 3A, showing differential gene expression analysis with DESeq2 as in Supplementary file 2 but showing only genes that were statistically significantly differentially expressed (padj ≤0.05) and had an average expression value of TPM >3 over all conditions

Genes (1734): ABCA1, ABCA2, ABCD3, ABCD4, ABCG1, ABHD12, ABHD2, ABHD4, ACACB, ACAD11, ACAD8, ACADSB, ACAT1, ACAT2, ACER2, ACOT2, ACOT6, ACOX1, ACP5, ACTL6A, ACTN1, ACVR2A, ACY1, ACY3, ACYP1, ADA, ADAM9, ADAMTS17, ADAMTS3, ADAMTS6, ADAMTSL2, ADAMTSL3, ADAP1, ADARB1, ADGRG3, ADGRL1, ADGRL2, ADORA2B, ADORA3, ADRB2, ADSL, AFAP1, AFG1L, AGBL5, AGO1, AGPAT5, AHCY, AHCYL1, AHDC1, AHI1, AHR, AHSA1, AHSG, AIDA, AIG1, AK3, AK6, AKAP6, AKIP1, AKIRIN2, AKR1B10, AKT1, ALDH1B1, ALDH1L1, ALDH2, ALDOC, ALOX5AP, ALPK1, ALPK3, ALPL, ALS2CL, AMACR, AMFR, AMMECR1L, AMN1, AMZ1, AMZ2, ANAPC5, ANGPT1, ANGPTL2, ANGPTL7, ANKRD24, ANKRD28, ANKRD9, ANO10, ANP32A, ANXA1, ANXA2, ANXA6, AP1G2, AP1S2, AP4M1, APCDD1, APEX2, APH1B, APLP2, APMAP, APOBR, APP, APRT, AQP11, AR, ARAP2, ARHGAP17, ARHGAP23, ARHGAP6, ARHGDIB, ARHGEF10, ARHGEF10L, ARHGEF12, ARHGEF4, ARHGEF40, ARL10, ARL5C, ARL6IP4, ARMC3, ARMCX6, ARNT2, ARPC5L, ARPP19, ARPP21, ARRDC4, ARSB, ARSG, ART4, ASAP1, ASB2, ASH2L, ASPNAT, ATF6, ATG4B, ATN1, ATP13A2, ATP1B1, ATP1B2, ATP2B1, ATP5IF1, ATP5MF, ATP5PO, ATP6AP1, ATP6V0A1, ATP6V0B, ATP6V1G2, ATRAID, ATXN7L2, AUH, AXDND1, B3GNT9, B4GAT1, B9D1, BAG2, BAG3, BAZ1A, BBC3, BBIP1, BBS2, BCAR3, BCKDK, BCL10, BCL2, BCL2L1, BCL2L12, BCL2L13, BCL2L14, BCL6, BCO2, BEGAIN, BEX2, BEX3, BHLHE40, BIRC3, BLK, BLOC1S3, BLVRA, BLVRB, BMPR2, BNIP3, BORCS6, BORCS8, BPHL, BPNT1, BRMS1L, BSPRY, BST2, BTBD16, BTBD8, BTG1, BTG2, BUB3, BUD31, C1QTNF12, C2, C2CD2, C3, CAB39, CACNA2D4, CADM1, CALCRL, CALR3, CAMK1G, CAMKV, CAMSAP3, CAPRIN2, CARD10, CARD6, CARD9, CARMIL2, CARS1, CASP4, CASP7, CASS4, CASTOR1, CAT, CBLB, CBR1, CBX4, CCDC138, CCDC30, CCDC40, CCDC69, CCDC71L, CCDC8, CCDC88A, CCL3, CCL4, CCL5, CCL8, CCND3, CCNH, CCNJL, CCR2, CCR5, CD160, CD163, CD200R1, CD22, CD244, CD247, CD44, CD52, CD63, CD69, CD72, CD74, CD79B, CD83, CDADC1, CDC123, CDC25A, CDC42EP3, CDC6, CDCA7, CDH1, CDH23, CDH3, CDK17, CDK20, CDK4, CDK5RAP1, CDKN1A, CDKN1B, CDKN1C, CDT1, CDYL2, CELF5, CEMIP2, CENATAC, CENPO, CEP131, CEP19, CEP76, CEP85L, CEP95, CERK, CERS2, CERS4, CERS5, CGRRF1, CHAF1A, CHAF1B, CHD4, CHD7, CHL1, CHPF, CHPT1, CHRAC1, CHRNA9, CHRNB1, CHRNB2, CHST14, CHST3, CHSY1, CHTF18, CIART, CINP, CISH, CITED2, CKAP4, CLCN3, CLCN5, CLCN6, CLDN10, CLDN4, CLDND1, CLEC11A, CLEC12A, CLEC2D, CLEC4E, CLEC7A, CLN5, CLN6, CLPB, CLTB, CLYBL, CMTM4, CNBD2, CNIH2, CNKSR3, CNNM2, CNOT10, CNOT9, CNP, CNPY4, CNTLN, CNTROB, COL15A1, COL27A1, COMMD1, COMP, COQ3, COQ7, COQ8A, CORO2B, COX6A2, COX7A1, CPA3, CPEB2, CPNE5, CPOX, CR1L, CRADD, CRCP, CREBL2, CREBRF, CREM, CRIM1, CRIP1, CRY2, CS, CSAD, CSNK1E, CSRP1, CSRP2, CST7, CTBP2, CTDSPL, CTF1, CTLA4, CTNNA1, CTNNAL1, CTNS, CTR9, CTSW, CTTN, CTXN1, CUTC, CWF19L1, CX3CR1, CXADR, CXCL9, CXCR4, CXCR5, CXXC5, CYB5D1, CYBRD1, CYRIA, DACT3, DAG1, DAGLB, DAP, DAPL1, DAXX, DAZAP1, DBI, DCAF5, DCK, DCTN6, DDHD1, DDX19A, DDX31, DDX39A, DDX60, DECR2, DEDD, DEGS1, DEGS2, DENND5A, DENND6B, DERA, DESI1, DESI2, DGAT1, DGCR6, DGKD, DGKG, DHCR24, DHRS3, DHRS4, DHX16, DHX34, DHX58, DIS3, DLEU7, DLG2, DMPK, DMWD, DNA2, DNAAF2, DNAAF5, DNAH12, DNAJA4, DNAJB5, DNAJC12, DNAJC16, DNAJC17, DNAJC19, DNAJC24, DNAJC9, DNPH1, DNTT, DOCK1, DOCK5, DOCK6, DOCK9, DOLK, DPAGT1, DPF1, DRC10, DRC12, DRC3, DRC4, DRC9, DROSHA, DSCAM, DTX1, DTYMK, DUS3L, DUSP16, DUSP18, DUSP22, DUSP4, DUSP5, DUT, DYNLRB1, DYNLT2B, E2F1, E2F2, E2F4, E2F6, ECI2, ECM1, EDEM1, EDEM3, EEF1AKMT1, EEFSEC, EFHC1, EFNB1, EGFL7, EGLN1, EGLN3, EHHADH, EIF2AK2, EIF2D, EIF2S1, ELFN2, ELL2, ELOF1, ELP2, EMC1, EMG1, EML2, ENDOU, ENGASE, ENO2, ENO3, ENTR1, EPB41, EPB41L5, EPHX3, EPS8, ERBB3, ERFE, ERG, ERO1B, ERRFI1, ESPNL, ETFA, ETFDH, ETNK1, ETS1, ETS2, ETV4, EVPL, EWSR1, EXOC6B, EXOSC3, EXOSC7, EXOSC8, EYA2, EYA3, EZR, F2, F2R, F2RL2, F2RL3, F8A1, FAAH, FABP5, FADS2, FADS3, FADS6, FAM107B, FAM117B, FAM120C, FAM151B, FAM163B, FAM167A, FAM168A, FAM185A, FAM20A, FAM216A, FAM234A, FAM234B, FAM3C, FAM78A, FANCC, FANCG, FANCL, FARP2, FASTKD1, FBLL1, FBLN1, FBLN2, FBP1, FBXL12, FBXL17, FBXL18, FBXL19, FBXO30, FBXO32, FBXW10, FCER1G, FCHO1, FCHSD2, FDPS, FDXACB1, FFAR2, FGD6, FGFBP3, FGFR1, FGGY, FGL2, FHIP1B, FHL2, FIG4, FKBP7, FLCN, FLOT2, FLT1, FMNL2, FNIP1, FNTA, FOXJ2, FRAT1, FRAT2, FSCN1, FSD2, FUBP1, FUBP3, FUNDC2, FUOM, FUS, FUT7, FXYD7, FYRD1, FZD7, G6PC3, GAB2, GADD45B, GALC, GALK1, GALM, GALNT10, GALNT12, GALNT4, GANAB, GANC, GARIN3, GARIN5A, GCDH, GCSH, GDAP2, GDF11, GEM, GFI1, GFM2, GFOD1, GFPT2, GFRA1, GIMAP1, GINS1, GINS2, GINS4, GLB1, GLG1, GLT1D1, GLUD1, GMFG, GMPR, GMPR2, GNG7, GNGT2, GNL3L, GNRH1, GOSR2, GPR108, GPR132, GPR137, GPR146, GPR155, GPR157, GPR171, GPR179, GPR183, GPR45, GPR65, GPRIN3, GPX4, GRAMD1B, GRB7, GREB1, GRHL2, GRHPR, GRIK5, GRK3, GRK5, GRN, GRTP1, GSAP, GSE1, GSR, GTF2IRD1, GUCY1A1, GZMA, H1-0, H1-2, H2AC8, H2BC11, H2BC21, H3C3, H4C2, H6PD, HACD2, HACD3, HARBI1, HARS1, HARS2, HAT1, HAUS1, HAUS5, HBP1, HCFC1, HDAC11, HDAC3, HDAC4, HDAC5, HDHD2, HEATR5B, HELB, HELLS, HELQ, HELZ2, HEMGN, HEXIM1, HEXIM2, HEYL, HFE, HHEX, HIBADH, HIC1, HIC2, HID1, HIP1, HIVEP2, HLCS, HMBS, HMCES, HMG20A, HMGA2, HMGCS2, HMGN1, HMGN3, HNRNPAB, HNRNPF, HOMER1, HOMER3, HOMEZ, HP1BP3, HPGDS, HPS1, HS2ST1, HS3ST3B1, HSD17B12, HSDL1, HSH2D, HSPA13, HSPA14, HSPA2, HSPE1, HVCN1, IARS2, ICAM1, ICMT, IDH2, IDI1, IDS, IER5, IER5L, IFI30, IFIH1, IFIT3, IFITM2, IFNG, IFNGR2, IFT57, IGF2BP2, IGFBP7, IL12A, IL18RAP, IL20RA, IL2RG, IL34, IL36R, IL4R, ILKAP, IMMP2L, IMPDH1, INAFM1, INKA1, INKA2, INPP4B, INSL5, INTS9, IQCB1, IQGAP1, IRAG1, IRF3, IRF4, IRF7, ISG15, ISG20, ISY1, ITGA3, ITGA5, ITGAV, ITGAX, ITGB4, ITIH5, ITM2A, ITPR2, ITPRID2, ITSN1, JARID2, JMJD4, JMY, JRK, JUND, KANK2, KBTBD7, KCNAB2, KCNAB3, KCNC1, KCNC3, KCNH3, KCNH4, KCNK12, KCTD11, KCTD12, KCTD15, KCTD21, KDSR, KIF13A, KIF13B, KIF3C, KIF5A, KIF5C, KLC1, KLC3, KLF3, KLF4, KLF9, KLHL2, KLHL23, KLHL35, KLHL4, KREMEN1, KYAT3, LAD1, LAMB2, LAMC1, LAPTM4A, LARGE2, LARP1B, LCK, LDHA, LDHB, LDHD, LDLR, LDLRAD3, LDLRAD4, LEMD2, LEPROT, LGALS1, LGALS3, LGALS3BP, LGALS4, LGALS9, LGMN, LHFPL2, LIF, LIMS1, LINS1, LIPE, LIPG, LITAF, LMCD1, LMNA, LMO2, LNX2, LONRF1, LPCAT2, LPCAT4, LPIN1, LPXN, LRIG1, LRP1, LRP5, LRRC20, LRRC32, LRRC8C, LRRN3, LRTM2, LRWD1, LSM3, LSM6, LTBR, LY6D, LY6G5B, LY6K, LY6S, LYL1, LYPD6B, LYSET, LZTFL1, LZTS2, LZTS3, M6PR, MACO1, MACROD2, MACROH2A1, MAD1L1, MAD2L2, MAFB, MAFG, MALSU1, MAML3, MAN1A2, MANEAL, MANSC1, MAP1A, MAP2, MAP3K19, MAP3K8, MAP4K3, MAPK8IP1, MAPKAPK5, MARVELD1, MATN2, MBLAC2, MBOAT2, MBOAT7, MCM2, MCM4, MCM5, MCM6, MCM7, MCTP1, MCUR1, MDFIC, MECR, MED12, MED16, MED29, MED31, MED8, MESD, METAP1D, METTL21A, MEX3B, MFSD11, MFSD6, MGAT4B, MGAT5, MGMT, MICAL3, MIMS1, MITD1, MITF, MKS1, MLH1, MLLT3, MLX, MMAA, MMACHC, MMP9, MOB3B, MORC1, MPG, MPHOSPH6, MPHOSPH8, MPP1, MPPED2, MPRIP, MRAS, MRE11, MRPL13, MRPL18, MRPL28, MRPL33, MRPL40, MRPL41, MRPL55, MRPL58, MRPS15, MRPS21, MRPS25, MRTO4, MSRB2, MTA2, MTCH1, MTCH2, MTERF2, MTHFSD, MTMR10, MTMR3, MTSS1, MUTYH, MVK, MVP, MX1, MX2, MXRA8, MYBL2, MYCN, MYEF2, MYG1, MYL10, MYL11, MYLIP, MYO15B, MYO1C, MYO1H, MYPOP, MYZAP, MZF1, NAGPA, NANOS1, NAPSA, NAV1, NAV2, NCEH1, NCKAP1, NCKAP5, NCOA4, NCR1, NDFIP1, NDRG3, NDUFA11, NDUFA5, NECAB3, NECTIN1, NEK6, NELFE, NEURL2, NFAM1, NFE2, NFE2L1, NFIL3, NFKB1, NFKB2, NFU1, NHLRC1, NIM1K, NINJ2, NIPA2, NIPAL1, NKG7, NLRC5, NLRP10, NME2, NME6, NMI, NMRAL1, NOL4L, NOL7, NOTCH3, NPEPPS, NPHP1, NPHP4, NPNT, NR1H3, NR1I4, NR2F6, NR4A1, NR4A2, NR6A1, NRARP, NRF1, NSDHL, NSG1, NSG2, NT5C2, NT5C3B, NT5DC3, NT5E, NTAN1, NTNG2, NTPCR, NUDT6, NUP107, NUP37, NUP58, NUP85, NUP88, NUTF2, NXPE3, NYAP1, OAS2, OAS3, OCEL1, OCIAD2, OFD1, OGDHL, OGFRL1, ORAI1, ORC1, ORC6, ORMDL2, OSBP, OSBPL3, OSBPL9, OSGEPL1, OST4, OTUD1, P3H1, P4HA1, PACC1, PADI4, PADI6, PAFAH2, PAIP2B, PAK1, PAK6, PALM, PALMD, PAPSS1, PAPSS2, PAQR4, PAQR5, PAQR8, PARD6B, PARP10, PARP12, PARP16, PARP8, PBX3, PCDH7, PCNA, PCYT2, PDAP1, PDCD5, PDE4D, PDE4DIP, PDE5A, PDGFRB, PDIA4, PDK3, PDLIM1, PDRG1, PDZD4, PEAK1, PECR, PER2, PERP, PEX1, PEX5, PEX7, PFN2, PGAM2, PGAP1, PGBD1, PGGHG, PGLYRP1, PGM1, PGPEP1L, PGS1, PHF13, PHF7, PHTF1, PI4KA, PIDD1, PIGC, PIK3AP1, PIK3C2B, PIK3C3, PIK3R5, PIM2, PITPNA, PITRM1, PJA1, PJA2, PLA2G2D, PLBD1, PLD4, PLEK, PLEKHG5, PLEKHN1, PLIN2, PLK2, PLK3, PLOD1, PLP2, PLPBP, PLPP5, PLPP6, PLXDC1, PLXDC2, PLXNA3, PMEL, PMF1, PML, PMPCA, PNCK, PNPLA6, POC1B, PODNL1, PODXL, POFUT1, POFUT3, POFUT4, POGLUT1, POLD2, POLD3, POLE2, POLH, POLI, POLR2D, POLR3G, POMGNT2, POMT2, PON3, POU2F2, POU4F1, POU6F1, PPIH, PPIL1, PPIP5K1, PPM1H, PPM1L, PPP1R13B, PPP1R15B, PPP1R3B, PPP1R3F, PPP2R3A, PPP3CA, PPP4C, PRAF2, PRAG1, PRDM5, PRELID1, PREPL, PRICKLE1, PRIM2, PRKACB, PRKAR1A, PRKAR1B, PRKCB, PROS1, PRPF3, PRPSAP1, PRR36, PRRT1, PRSS57, PSMB8, PSMC3IP, PSMD12, PSMD3, PSME2, PSMG2, PTBP1, PTCRA, PTDSS1, PTER, PTGER2, PTGER4, PTGFRN, PTGIR, PTGR1, PTGR3, PTPN7, PTPRF, PTPRJ, PTPRK, PTTG1IP, PXK, PXMP4, PYCARD, PYCR1, PYURF, QSOX2, RAB11FIP4, RAB27A, RAB2B, RAB33A, RAB44, RAB6A, RAB8A, RABAC1, RABEP2, RABGAP1, RAC1, RAD23A, RAD51C, RAD52, RAD9A, RAG1, RAG2, RALGDS, RALGPS2, RANBP1, RAP2A, RAP2B, RAPGEF3, RAPGEF4, RASAL1, RASGEF1B, RASSF4, RASSF5, RBM12, RBM3, RBM45, RBMX, RCAN1, RCAN3, RCN1, RCOR3, RCSD1, RDH11, RDH12, RDH13, RDM1, REL, RELB, RELL2, RFC2, RFC3, RFC5, RFLNB, RFX2, RGL1, RGS1, RGS10, RGS16, RGS18, RGS9BP, RHBDL3, RHOBTB1, RHOJ, RHOQ, RIPPLY1, RMP64, RNF122, RNF130, RNF149, RNF157, RNF19A, RNF19B, RNF215, RNF216, RNF24, RNF39, RNF43, RNH1, RNPS1, ROBO1, ROGDI, RORA, RPA1, RPAIN, RPAP2, RPAP3, RPGRIP1, RPL17, RPL23, RPL29, RPL41, RPL7L1, RPS6KC1, RPS6KL1, RRAD, RRAGB, RRAS2, RRBP1, RSAD1, RSRC1, RSU1, RTCA, RTEL1, RTKN, RTN4, RTP4, RUFY1, S100A1, S1PR2, SAAL1, SAMD13, SAMTOR, SARM1, SAV1, SBDS, SBF2, SBSPON, SC5D, SCAMP1, SCARB1, SCCPDH, SCD5, SCEL, SCLT1, SCML2, SCN2B, SCN4B, SDC4, SDF2L1, SEC11C, SEC23A, SEC61B, SEL1L, SELENOS, SENP1, SENP8, SERINC3, SESTD1, SETD4, SETD7, SGPL1, SGSM2, SH3BP2, SH3BP5, SH3PXD2A, SH3YL1, SHB, SHE, SHPK, SIAE, SIDT1, SIPA1L3, SIRT3, SIVA1, SKP2, SLAMF6, SLC12A2, SLC12A7, SLC15A1, SLC16A5, SLC18A2, SLC25A10, SLC25A12, SLC25A53, SLC27A4, SLC2A1, SLC2A3, SLC30A1, SLC35B4, SLC35E4, SLC35F5, SLC35G1, SLC37A2, SLC38A7, SLC43A1, SLC43A3, SLC49A4, SLC4A2, SLC4A5, SLC5A3, SLC5A9, SLC6A6, SLC9A2, SLC9A6, SLC9D1, SLCO3A1, SLU7, SMAD1, SMAD6, SMG5, SMIM5, SMO, SMYD2, SNRNP25, SNRNP27, SNRNP40, SNRNP48, SNRPA1, SNRPD3, SNX18, SNX29, SNX32, SNX8, SNX9, SOCS1, SOCS2, SOCS7, SORD, SOX4, SP6, SPACA9, SPATA1, SPATS2, SPATS2L, SPG7, SPP1, SPPL3, SPR, SPRY2, SPRY4, SPRYD7, SPTLC1, SQLE, SRBD1, SRGAP3, SRM, SRPRB, SRRT, SRSF5, SRSF6, SS18L1, SSBP1, SSBP3, SSBP4, SSTR2, ST14, ST3GAL2, ST3GAL6, ST7, STAMBPL1, STARD10, STARD4, STARD9, STAT2, STING1, STK24, STK36, STK38L, STK39, STRADB, STRBP, STT3B, STX11, STX1A, STX1B, SULF2, SUOX, SVBP, SVIL, SWI5, SYK, SYNE3, SYPL1, SYT11, SYT13, TADA1, TAF10, TAF11, TAF12, TAF9, TAMALIN, TANC2, TANGO2, TAS1R1, TBC1D12, TBC1D16, TBC1D24, TBC1D8, TBKBP1, TBL2, TBP, TBX19, TBX21, TCEA2, TCF12, TCF20, TCP11L1, TCTN3, TDRD5, TDRKH, TECPR1, TENM1, TENT5C, TERF2IP, TFDP1, TFE3, TFEB, TGFBI, THAP11, THBS3, THEMIS2, THNSL2, THOC3, THRA, THY1, TIAM1, TIFA, TIGD3, TIMM17A, TIMM29, TIPE1, TIPIN, TK1, TLE1, TLE3, TLE4, TLE5, TLE6, TLR2, TM7SF2, TM9SF2, TMA7, TMC5, TMED4, TMEM106A, TMEM141, TMEM143, TMEM144, TMEM150A, TMEM151B, TMEM154, TMEM165, TMEM176A, TMEM176B, TMEM183A, TMEM185B, TMEM204, TMEM205, TMEM218, TMEM221, TMEM230, TMEM256, TMEM260, TMEM35A, TMEM35B, TMEM50B, TMEM62, TMEM63B, TMEM67, TMEM86B, TMEM97, TMLHE, TMPRSS4, TMTC2, TMX2, TNFRSF21, TNFRSF8, TNFRSF9, TNFSF10, TNFSF11, TNFSF14, TNFSF4, TNFSF8, TNIP2, TNS4, TOMM34, TOR3A, TOX, TPCN1, TPM1, TPP1, TPST1, TRAF3IP2, TRAK1, TRAM1, TRERF1, TRIM16, TRIM3, TRIM41, TRIM58, TRIP6, TRMT2A, TRPA1, TRPM1, TSC22D2, TSC22D3, TSEN15, TSG101, TSHZ1, TSHZ3, TSKU, TSLIG1, TSNAX, TSPAN2, TSPAN4, TSPAN5, TSPOAP1, TSPYL4, TTC21B, TTC7A, TTLL12, TTLL4, TTLL9, TUBA1B, TUBB, TUBB2B, TUBB4B, TUBG2, TUBGCP2, TUSC3, TVP23B, TXN, TXNDC15, TXNDC16, TXNIP, TXNL4A, TXNRD1, TXNRD3, TYMS, TYROBP, U2AF2, UACA, UBA2, UBAP2, UBE2D1, UBE2I, UBE3C, UBFD1, UBL4A, UBL5, UBXN11, UCHL1, UCP2, UGCG, UHRF1, UMPS, UNC13A, UNC5CL, UNG, UQCRB, USP11, USP2, USP22, USP27X, USP38, VASH1, VAT1, VAV2, VAV3, VEGFA, VEGFB, VEGFC, VIPR2, VMA22, VMAC, VMP1, VPS16, VPS36, VPS37B, VSIG10L, VWCE, WASL, WDFY1, WDFY2, WDR1, WDR11, WDR19, WDR48, WDR59, WDR6, WHAMM, WHRN, WNK1, WNT10B, WNT5B, WWC2, XCL1, XRCC3, XRCC6, XTBD1, YAF2, YBEY, YBX1, YBX2, YEATS4, YPEL1, YPEL2, YWHAE, ZBED5, ZBP1, ZBTB10, ZBTB2, ZBTB39, ZBTB7B, ZCCHC24, ZCCHC9, ZDHHC15, ZFP28, ZFP36L1, ZFYVE21, ZMAT2, ZMAT3, ZNF318, ZNF568, ZSCAN12, ZSWIM6, ZSWIM7, ZWINT, ZXDC
Column: elife-56934-supp3.xlsx-24_hours_KO_vs_HET_filtered-gene

Paper: PMC7591260 (part 1 of 2)
